Paper: PMC12211335
Source: Rummagene, which extracts columns of genes from supplementary tables. Genes are given as human symbols even where the study used another organism, and not in the table's order.

Column: 12864_2025_Article_11828.nxml-Table_2-Candidate_genes
Genes (16): TBC1D16 PAG1 DYSF CD84 HEATR5A ATP7B CDK13 FOXO1 THSD1 VPS50 CCDC40 CAPN8 SLAMF1 R3HDM1 CCDC70 VPS36

Column: 12864_2025_Article_11828.nxml-Table_3-Candidate_gene
Genes (9): FUT8 ZNF423 PLPPR4 EMID1 PPP1R9A NCOA7 RBFOX2 ARFGEF3 PITPNB
